Paper: PMC3291538
Gene lists read by software from the paper's tables and supplementary files (Rummagene). Names were converted to human gene symbols, whatever the organism studied; row order is not kept.

Column: pgen.1002541.s014.docx-0-Supplementary_Table_5a_Results_of_association_analysis_for_nephrolithiasis_in_stage3_replication_3
Caption: control samples. Five SNPs among ten cleared the significant threshold (P<0.005) in stage 3 (**Table S5a**)  a) Results of association analysis for nephrolithiasis in stage3/replication (11 SNPs). b) Results of meta analysis of 3 stage (11SNPs).(DOCX)  Click here for additional data file
Genes (5): DGKH, MINDY4, MYOM1, RGS14, SLC4A1AP

Column: pgen.1002541.s013.docx-0-Supplementary_Table_4_Meta-analysis_of_GWAS_and_Stage_2_59_SNPs_3; pgen.1002541.s012.docx-0-Supplementary_Table_3_Results_of_association_analysis_for_nephrolithiasis_in_replication_1_59_SNPs_3
Caption: and stage 2 revealed that seven SNPs cleared the genome wide significant threshold (P<5×10−8) (**Table S4**)  Results of meta-analysis between GWAS and Stage 2 for nephrolithiasis (59 SNPs).(DOCX)  Click here for additional data file
Genes (29): ADAMTS12, BCAS3, CABLES1, CABP5, CLDN14, CYP24A1, DGKH, EPDR1, FAM133A, GRIA4, LRP2, MAP3K5, MINDY4, MYOM1, NEDD4L, NOS1AP, OPTC, OR8D4, OSR1, PFKP, PIAS4, PKN1, RGS14, SLC26A7, SLC4A1AP, SLC5A5, SPOPL, TAF8, TRB
